Gene lists read by software from the paper's tables and supplementary files (Rummagene). Names were converted to human gene symbols, whatever the organism studied; row order is not kept.

Genes (13): SETD1B, NLGN2, PTPRC, YBX3, TXNIP, VPS13B, MPI, NF2, CDT1, DGKZ, ANKS4B, KRT86, OR5AU1
Column: 40880_2018_Article_291.nxml--Mutation
Caption: lung metastasis, respectively, that passed the MuTect2 [9] filter with an allele frequency > 0.0**1**  Potential driver mutations and shared mutations between brain tumor and lung metastasisNF2YBX3SETD1BCDT1OR5AU1NLGN2MPIDGKZKRT86ANKS4BVPS13BPTPRCTXNIP

Paper: PMC5993143
